Gene lists read by software from the paper's tables and supplementary files (Rummagene). Names were converted to human gene symbols, whatever the organism studied; row order is not kept.

Genes (8): MYL11 ACTC1 ENO1 ATP5F1B TPI1 ENO3 ACTA1 HSPB1
Column: 12863_2016_Article_389.nxml--Genes
Caption: qPCR. These genes included Enolase 3 (ENO3); ATP synthase subunit beta, mitochondrial (ATP5B); Enolase **1**  Primer sequences for the quantitative real-time PCR amplification of the differential expressed genes in Shaziling and Yorkshire pigsHSPB1ENO1ATP5BTPI1ACTC1MYLPFENO3ACTA1

Paper: PMC4906580
